Paper: PMC4458022
Gene lists read by software from the paper's tables and supplementary files (Rummagene). Names were converted to human gene symbols, whatever the organism studied; row order is not kept.

Column: 12967_2015_490_MOESM2_ESM.xls-A_vs_C_up-Unnamed_17
Genes (858): PARG, PIK3C2B, UFC1, HAUS1, SSBP1, AHR, PRMT7, CFAP61, DCTN5, TTYH2, TMEM11, PPFIBP2, MDN1, CLDND1, SEC61A2, ALDH1A3, MRPL44, SCN8A, STXBP5, KPNB1, CXorf65, BLNK, ARHGEF35, NHSL1, CCNG1, NPNT, PILRB, DRC8, PMS2, SLC9A5, HYPK, RIPK2, TMOD4, IL16, CHKB, PRAME, SPTBN1, IDI1, RPL23A, CHD1L, NQO2, ANKRD13B, MAPKAPK5, ZNF225, CKMT1B, NUDT5, CYSTM1, PRKAB2, ATOX1, RAB5IF, MUC20, TRPV2, TP53, FBXO36, CASTOR2, ADGRL1, TXNRD1, MKLN1, FAR2, ITCH, TNFRSF10A, TMEM63A, ADCY8, PACRGL, DENND11, TNRC18, CDC14B, MATR3, TMEM260, GMDS, FAM181A, GCC2, STAU2, OR6C2, SPINT1, CYP11A1, BCAT1, NDUFA2, CEP15, TM7SF3, FNTB, RBM8A, FIS1, GPR75-ASB3, CDK8, TEX9, CHMP3, PTPRT, PTPN23, TMEM116, BIRC5, LRATD2, AVL9, HOXB6, PHF14, TMPRSS2, MTRF1, CTTNBP2NL, KLC1, OR6C70, C1RL, USP17L3, MRPS30, GSK3B, GPR19, ZBTB1, DUX4, IL2RA, TRIM36, FAM151A, ACOT11, DISC1, OR2A42, EZR, CAMSAP1, RPAIN, TAT, ALG1L2, WRAP53, ENSA, UBTF, FAM174B, MAMDC2, ESRRB, HOXA4, ITGAD, GRHL2, ABCG1, OAZ2, GNAS, CNTF, AGAP5, ANKRD36B, GNB5, P2RX6, MIA, FHL2, DIO3, PPFIA1, DENND10, MED15, CLEC2D, FSIP1, ARL5B, NREP, FRMD4A, CREM, TSPAN5, SLC12A2, COXFA4L3, LIN37, ANKFY1, ZMIZ2, SMCHD1, SIPA1L1, PDE5A, KCNRG, APOBEC3G, ACTG1, SLC45A4, SYT1, CCNDBP1, MVP, ST20-MTHFS, ADNP, TOB1, CHRNB4, SPIN2B, LMX1B, SPTY2D1, PFN2, AFAP1, CLPB, LSP1, LRR1, STIM2, PRKAG3, SERPINH1, IL32, NCAPD3, ABHD14A, CTXN2, KCNE3, ACER3, CEP43, SSH2, BAZ2B, MZT2A, CYBA, PGAM2, ITFG1, STX6, PAGR1, RAB27B, VPS52, CHN2, SMUG1, PXN, LYN, MDK, HECW2, PPP1R14B, PLCXD2, PSMA3, RBM34, PTPRG, MACC1, KIAA1217, C15orf61, POLD4, LLGL2, DGUOK, UBL7, ARHGAP42, C1QBP, S100A6, GTF2A1, POC1B, RPS6KA2, KBTBD11, FMR1, NQO1, XAF1, HCN1, AOPEP, CATSPER2, ARIH2, SP100, RAB1B, POT1, EML2, SYT2, CD27, ZNF107, INO80D, HMGA2, RSF1, ZNF287, NCKIPSD, GINS4, RITA1, TRAPPC1, PDLIM7, PNPO, COG7, LBX1, HLA-F, SLC39A12, TMPO, HEATR5A, PTOV1, KMT2E, ERBIN, LIMS1, PTPRK, SERF2, POLD1, MARCKSL1, ANKRD40, FBP2, SLC25A21, RAD51B, PGM5, WDR81, HEBP1, RHEX, USP17L8, NUP50, SLC5A4, NPIPB3, DSP, MAL2, ACSL5, TMCO1, PMEPA1, RABGAP1L, PATZ1, TSC22D1, DSG2, NUTM2E, DEDD2, RNF103-CHMP3, AFMID, CDR2, TPRG1L, SPRY4, PXT1, FBXO46, DGCR2, NUDT4, FBXL16, TMEFF2, LPCAT2, MTRFR, SACK1C, STEAP2, RHNO1, ZNF263, REP15, NT5C3A, AMACR, ADAM29, EIF1B, LRRC75A, MTHFD1L, RMI2, CPVL, SAPCD1, DIAPH3, TAF1A, TBXAS1, ABHD15, AGK, C21orf91, TRAPPC9, ANKRD10, USP30, NCBP1, CRIP2, AEBP2, DCAF8, RO60, MTPN, SPOPL, UBFD1, ITGB2, FLVCR1, CCDC180, HMBOX1, ATXN3, RBM15, LOXL1, DLGAP1, TMC5, ERICH1, NTRK3, SERINC4, SH2B1, RERG, MAP7, GREB1L, PPP2R5C, NEBL, SEC24B, GALNT4, STAMBPL1, ZFPM2, LATS2, C14orf180, ADAP2, GIT1, GLIPR1, PTPRM, ALDH1A2, CBR3, ERI3, DCST1, ATAD1, TXNDC12, DHRSX, SMAD1, ITGA3, PLEKHB2, DPY19L3, TP53I13, DR1, ZNF688, PRKRIP1, MTHFS, PANK2, RUNX1, PLK1, NDUFC2-KCTD14, AQP5, ZNF566, BCAN, PTK7, DDHD1, KLRK1, PRSS8, PDK1, EHMT1, UBE3D, GAS6, NUP88, FBXW2, HELLS, CCDC74B, CA2, NRGN, GALNT7, XIAP, LYZ, TM4SF1, BCL11B, MYO5C, ANXA2R, PER2, TOMM22, CD164, DENND2B, LCMT1, NKAIN4, LHX1, DLEU7, AGBL5, CDH12, RAD1, SLC25A18, TMCO6, EFHC1, GABRP, RHBDD1, CBY1, CLCF1, ETV7, TJP2, TTC23, SRP54, DCPS, FAM110A, ACBD3, DLG5, WDR37, MPC1, ZNF143, HES6, SPDYE1, CYBC1, DORIP1, ELF3, APPBP2, MYO1E, SLC30A4, LSM5, TYW5, ZFAND2A, CREB1, DPM1, SETD1B, MYH11, LY6E, HOXA3, CSRP1, CTAGE4, PARP4, R3HDML, MYRIP, CDKN2B, CERS6, LSG1, SNF8, PPM1H, GLDC, ITPR2, DUS4L, STK4, RSRC1, PAX8, SDF2, CLDN14, NFATC3, KHDC1, SMG1, FKBP1A, CPAP, TMEM218, CYP3A5, SLC44A3, DNAH8, DNAJC3, RNASEH2B, EHBP1, PTPN22, DNMBP, TM4SF18, WDR11, KIAA1614, BAHCC1, INTS11, ANKRD65, DIAPH2, ANKRD6, SLC25A43, NUP133, APTX, ITPA, PHKA2, DCUN1D2, ZNF440, KCTD14, CFAP418, GGTLC2, DESI2, CPT1B, B3GAT1, LIMA1, RNF125, GOSR2, SRD5A3, ZBTB37, ZNF280A, HAUS2, FAM111A, HMGA1, XKR6, CFAP126, NLGN1, RAB18, ARHGEF5, COG5, CCDC60, RHOXF2B, LHX5, PAK6, NFE2L1, RAB4A, KLRC4-KLRK1, SLC35G2, PRP4K, RAB4B, LEMD1, SHPRH, EZH1, C1orf174, LGALS3, SLCO4A1, CADPS2, LIX1L, TINAGL1, CRHR1, RFX5, KCNMB2, EPHX1, RAB2A, GATA2, ORC2, EOLA2, SRSF11, TMEM161B, WDR27, DHCR24, HSPBP1, XPA, FSIP2, FER1L5, EFHD2, GFOD2, TMEM184A, BCLAF3, ORC6, IQCH, TTC39A, KCNJ2, HOXA13, ANO6, AQP2, KTI12, ACSL6, SH3PXD2A, HAPSTR1, SLC9A3, EXTL3, TDRKH, MRPS14, SKAP1, SAMD12, NTM, SLC12A5, COX10, LNX1, WEE2, BAALC, TES, ATP2B1, SNCAIP, ERO1A, MSANTD2, TENT5A, DTD2, HPS3, OTULIN, TMEM233, GORAB, RDM1, RAB40A, LAMTOR3, PALM2AKAP2, KLHL6, PGAP4, GALNT3, PRICKLE1, ASH1L, PDCD6IP, ALDOC, ASCC3, CFAP70, TBC1D2B, HDAC2, DYM, GRAMD2B, OSBPL10, TMEM44, AFTPH, KLHDC9, ZNF224, CTBP1, GSN, GAS7, SSPN, TK2, TRIM7, RGL4, FZD6, YES1, TRIM13, BANP, RNF7, HOXB2, FBXL18, E2F5, FASTKD3, CHURC1-FNTB, RSBN1L, BUD23, SPIN3, USP49, JAK1, SRRM4, RB1, ZNF205, DOK3, ATPAF2, TNFAIP8L2-SCNM1, PCP2, C2orf81, SAT1, KCNC4, FUT8, ANP32A, DOCK7, STRC, CEP350, CP, PPP1R15B, PRSS22, KNOP1, UBXN10, OXSM, PTPRE, AP1AR, ADAM15, SLC22A23, MIF, SLA2, BMAL2, INMT, RSBN1, TMEM204, ARL6IP6, MORC3, CROT, TSNAX, SDCBP2, CBX5, C1QTNF3, SKA2, NFIA, TRIM73, ABHD11, TRIM31, RNF32, PKD1, EFNA1, ARMC2, PRKAB1, HMGCS1, ARMCX4, EIF4G2, OR3A1, CTTNBP2, MIS18A, SKOR1, STX18, RALBP1, PDE4D, MVD, PDIA5, OFD1, TNFAIP3, MADD, SMIM5, CYP19A1, IFT88, BTBD9, SNX29, TFAP2A, CD248, WAC, ALKBH3, ADAMTS17, AKR1C1, RUMY4, AKAP13, FAAP20, SCIMP, AAMDC, MYCBP, CSAD, ZNF280B, MARVELD3, HYCC2, RECQL5, H1-10, DPY19L4, TACC1, KPNA3, ANKFN1, HGS, TCTN2, SLC15A3, DTYMK, ZNF785, CAPN1, POC1B-GALNT4, FEZF1, NFATC2IP, GPX2, GAREM1, KIF13B, MNT, MUC12, VOPP1, OSGEPL1, NPIPB15, GJA9, ZRANB2, RNPEP, SAMD4B, RAP1A, TMEM132A, EXOSC4, RNF139, MCPH1, VSX1, TM4SF19, THAP9, MCHR2, EXOSC7, HNF1B, ADAMTS3, RHOXF2, ZNF544, OR2A7, ZNF213, ASB3, FIP1L1, COQ7, CAPN5, EVL, DEXI, ITGA9, BNIP2, TSKU, FKBP14, RAB11FIP2, ZNFX1, TNFRSF14, ZSWIM8, MINDY2, VPS13C, KIF1C, ERICH6, PTPRN2, SCNM1, TPM1, ANKRD34C, PDCL, TRPV1, WDR24, TMC7, DUSP16, NNT, SH2D5, RASA2, PHLDA3, NDUFB2, NFKB1, ANKRD18A, TRIM37, CNOT2, OR2A1, GNG5, TSEN15, BCAR3, SLC25A29, DENND3, FHIT, PPP1R1C, GRHPR, RNASEH1, TOPORS, FBXL19, TTC7A, DHX29, EIF6, CCAR2, SORD, IFT140, MICALL2, CA3, SESN3, LMF1, LSAMP, SLC15A4, TCERG1L, CERS2, PDXDC1, CLTC, SLC9A7, PET100, TOX, ERCC6, GPRC5D, DAPK1, SPDYE3, ARHGAP26, CORO6, MYO1D, MAP4K3, CCDC157, RNF103, LENG8, BNIP3L, NUDT13, PSMG3, ZFP91, TRPM2, ZNF407, BCL2L13, SHF, PDX1, BLOC1S2, AKAP1, DYNC1LI2, ACY1, VPS33B, TPT1, ZC3H12A, IKBKB, CEP41, NPSR1, WNT2, SLC2A13, LRIG3, LYRM2, MARVELD1, MINDY4

Column: 12967_2015_490_MOESM2_ESM.xls-A_vs_C_down-Unnamed_17
Genes (959): AQP4, TRMT2A, ZBED3, TMEM154, NRXN2, IQCF5, SNX29, PPP1R2, EPCAM, CACNA1G, TUBA4A, CASP5, PRPF31, LY6E, HCN4, MEIS2, CDKN2B, DTYMK, C1orf21, PTGDS, CHMP6, SMURF1, MTHFD2, ATG10, CNR2, GOLM2, TM6SF1, USP3, SNX27, EXOSC10, CAV2, ITGA1, MYL9, HLX, MICA, OCA2, STARD10, PRDM16, LAMA1, DNAJC25, LRRC8C, HOXA11, DENND6A, TLX3, BRD7, CC2D2B, ZBTB20, CELF2, MTA1, ZNF354B, SPATA13, PNKD, STRIP1, CALCRL, RBM15, MYO3B, MARCHF10, TMEM25, CTAGE4, LEMD1, GRAP2, CHN1, FUS, SEPTIN4, PEG3, ACTC1, HIPK1, SNAP25, ZNF512B, PAIP2B, NF1, CBFA2T3, ZNF710, SNX20, KSR2, DHRS4, SRP14, MACC1, MTCL1, DLGAP4, RRP12, CXCL14, MCC, SYN3, RFX4, ZNF528, SERINC5, GTF2E2, APOBEC3A_B, BBS4, FAM184B, NEURL1B, SVIL, MYH1, EYA4, ARRB1, TSPAN9, ENTPD1, DIRAS3, ALDH3A1, STK32A, RBM19, C10orf71, TMEM109, IDS, VPS13B, NSUN4, BMP8A, ISM1, KMT2A, RERG, CLEC4M, SMG6, PIWIL4, ITGA2, CSTF3, SLC35F3, LUZP1, ZFP2, ASIC2, WEE2, EYA3, ADISSP, TENM4, NCBP2, ZBED1, CKMT2, GGA3, EPB41L4A, RNF186, MYLK, MSTO1, MOCOS, RIMKLB, RXYLT1, G0S2, NDUFB6, TMEM184B, EXO5, CHST9, HORMAD2, DORIP1, RXRG, RMP64, ADAMTS9, EFS, CNOT10, EIF2B5, LETM2, RNF217, ARHGEF4, SACK1A, NBPF11, MAL2, DSEL, LSM1, SPINK13, ORMDL3, DSG2, RNF32, STEAP1B, KLRG1, FRMD6, TOM1, CHD9, LRFN2, AVPR1A, TNR, TTC39C, SIGLEC10, DEMA1, CRK, SPATA3, CPA3, FAAP20, MAGI2, RXFP1, ANXA7, PFN2, SASH1, CAMTA1, MTX3, SHC3, CRTC3, CLCN1, NEK8, FAM163A, ACTA2, COTL1, KCNB2, RUNDC3A, TCF7, SLC37A1, RCC1L, IFNG, MAP3K9, ITGA6, TUBA1B, JPT1, PLEKHA2, MAST4, TEN1, KLC2, DAAM2, CRYGD, CATSPERB, TOPORS, OR2A7, TMED10, DHH, ITPR1, PCOLCE, PFKL, CBX7, ADARB1, LRRN2, ABLIM2, ITK, WLS, RRM1, LPGAT1, ST3GAL6, LMO1, USP8, RNF41, TBX5, PDK2, SLIT3, PSMD5, PIGB, HAND2, MGMT, KCTD1, VTCN1, ATP8A1, NCKAP5L, PSME4, ATP8B3, SYNE1, BICDL2, NSUN5, MYH8, ZEB2, KIF9, RAET1E, RNF144A, AKAP6, KRTAP5-1, OR10J1, ITGA5, DSG1, DOCK2, MLLT6, KDM1A, CFAP20DC, SPDYE6, CATIP, TPM1, PLXNB3, DPYD, CEP250, PINX1, GPSM1, SLC47A1, UBAC2, KCNJ8, NNT, ZNF341, APCDD1L, ANKEF1, ARHGAP15, ZNF32, FLI1, NICN1, CARNMT1, JUP, LAMC1, RASGRF2, THY1, RGS3, DPP10, NANP, MPC1, DDN, SPINK7, MRPL23, OR6F1, TRIM16, ZSCAN2, CACNA2D3, RGL1, CLPB, MAPKBP1, MPDZ, MVD, HTR2A, INO80, LARP6, TMEM254, EYS, NAA38, SYNJ2BP-COX16, TICAM2, GMDS, COL4A3, SLC16A7, SLC39A11, NAPRT, NPEPPS, MICALL2, FSTL4, CSE1L, MYO9A, DNAAF4, RNF130, AKR1C1, TRIM7, PCBP2, CHRM2, PTPRB, HMX1, OR2A1, USP2, MPPED2, PRKAR1B, OR13G1, KATNIP, STAT4, MYO1D, SFRP1, IDO1, LNX1, SBSPON, AGBL1, SLIT2, ABCD4, CERS3, RPH3AL, TMEM9B, TMED7, RAB11FIP2, SIK3, MUC20, NARF, GCSAML, KCNN3, VASH1, TMEM139, STAG2, RIMBP2, OSTM1, DLX6, RAD51D, UNKL, SPTBN1, TTC36, ZMYM5, MELTF, FGF14, ARHGAP28, SCAMP5, MOBP, PATL1, GALNT9, LRRC75A, FN1, DHCR24, TFPT, DLG2, ADPGK, SORBS2, NPSR1, CHRNA4, TMPRSS4, KALRN, PDE4D, TBC1D22A, ITGAV, FREM2, ZNRF1, ZRANB2, BORCS7, PUS7L, PGAP6, ANKRD6, RNF43, GDPD3, DUS4L, PTRH1, OR9Q1, BEGAIN, POU2AF1, GRK3, CDK3, IL12RB2, PAX6, AMPD2, ACKR3, KLK2, STX3, GLIS3, RBM12B, RORB, TRAF4, CFAP418, RBP2, POPDC3, KHDC1, PCMTD1, HOXD1, NAV1, KIF26B, SH3BP4, IQCC, ADGRL1, TTC23, PARD6G, SPNS3, MBNL1, SYT13, MYO1B, CWF19L1, IDI2, DUSP5, CLCA4, STAR, SIRPG, NCBP2L, CLASP1, USH2A, MYH11, ADAM20, ATP5MC2, LRRC58, TBC1D26, CNPY2, CABLES1, XXYLT1, EXOC2, GNAO1, SMYD3, ACOX1, PTGER3, ST3GAL2, C1orf50, SCTR, ZMIZ1, LRP11, NHS, L3MBTL4, THBS1, MTRFR, GTF2F1, MRGPRF, CFAP157, NUP214, HDAC7, MAL, PARM1, BACH1, PABPC1L2A, SLC25A25, HEATR4, NEDD9, CABP1, EMC3, NRG1, TP73, LCN6, CDK6, NAPA, TFPI2, TMEM132D, SH3BP5, MYH2, EXTL3, PRR5L, SYT9, GTF2A2, TGFA, SCNN1D, MIA2, MTMR9, CACNA1A, TTLL5, TRMT61A, RAET1G, LGR4, ZNF474, TTC28, SLIT1, NRP1, NR2F2, CLTB, PDZRN3, PTHLH, IL36RN, BABAM2, C5orf34, NMNAT1, SBF2, RPTOR, ALG1L2, ZNF345, KIRREL3, ENHO, ADCY8, FUT8, CTNNA2, UPK3B, FLOT2, OOEP, BNIP2, FMR1, GIGYF2, GRTP1, GAS6, TBCE, TMPRSS11F, LPIN1, LMO3, LRMDA, CSPG4, PITPNC1, PLD5, RAB30, RIPOR3, PSMG3, ABCC9, RCAN2, FBXO38, DHRSX, ATF2, GSTK1, WDTC1, TMEM161B, BAHD1, XAGE2, CRYGC, DEPDC1, ITGB2, PHOX2B, SNTG2, GATM, PLEKHM1, CCPG1, EHMT2, FLCN, TFPI, SGO1, LRRC40, TMOD2, TET2, RGL4, GABRP, CD247, ZNF354A, HTR2C, CRYGB, NCOA3, CRISPLD2, DNAJA2, ARHGAP11B, GHRL, TRIM41, CLK3, MAPT, ZNF582, MIB2, PDPK1, APBA1, FAM20C, GATA6, ENPP4, DCTN1, KCNK12, CACNB4, PDE5A, MYBPC1, CAMTA2, PTPRN2, DSG4, SHISA6, MAD2L1, BNIP3, ECE1, TACR3, NOTCH1, ABCD1, MYOM3, PEDS1-UBE2V1, LMCD1, CLIP4, CDK5RAP3, PPWD1, TIPE3, CLK4, PRKCZ, XKR4, ZNF619, ZNF230, NOMO3, FAS, KLHDC1, SMO, PGM5, BMF, KRT12, PKNOX2, ENOX1, DGCR8, CPB1, NSRP1, RASSF8, MOB2, VSTM2B, MYCN, LHX1, EMX2, TRIM25, PAK5, SLC12A6, HEY2, ACSL6, PPP1R16A, GRK6, IDI1, CACNA1C, ATOSA, BHLHE22, DARS1, PDK1, CYP19A1, MTHFSD, TAOK1, FAR2, TRABD2B, EIF4E, ADCYAP1, GPC5, ICMT, TOLLIP, WDR81, TEAD1, SEC62, UBE2V1, MEF2C, SYNM, KCNJ14, GOLGA8B, COG5, TENM2, RNF139, A2ML1, TP53I13, CLSTN2, SAT1, CADM1, OR2A42, SIX1, IFFO1, TMEM202, TPRG1, BDNF, ZNF219, CLCN6, HNF1A, HSFY2, REV3L, SLC6A13, PRDM6, ZNF488, FBXO24, ALDH1L2, ADA2, UTY, BANK1, SPPL2C, CLNK, E2F5, ACR, ZNF608, EI24, ZIM2, TAB3, MSI2, MID1IP1, CLK1, ACSF3, SRGAP3, PRTG, EDNRB, FOCAD, C15orf61, BMPR1B, ZNRF3, CADM2, UNC45A, FBXO34, PPP2R5C, KLHL1, NREP, SLC66A2, VLDLR, BHLHE40, NDUFAF6, PEBP4, NOP14, CLRN1, DNAJC25-GNG10, PRR7, FUT4, CHRNA5, PPFIBP1, RIPOR1, TMED7-TICAM2, HIVEP2, CLIC5, BCAT2, ARNT2, SLX4, HERPUD1, ELFN1, SACS, KIF27, CDH12, UBB, SLC6A17, CHRNB3, ODAD2, CYFIP2, EGFLAM, ZNF19, AS3MT, POU2F3, KCNJ13, KREMEN1, RYR3, SFRP4, SLC28A3, NPR1, SERHL2, KDM4C, MTNR1A, L3MBTL3, INTU, LHFPL3, HECTD2, SYT2, ZNF573, NCKAP5, BSN, PUM1, CIDEA, PLCE1, SLC9A9, DDX25, TTYH2, HDAC1, SLCO3A1, TRIM46, NOL4L, FAM120A, NLGN4Y, HSFY1, SLC25A51, ZNF652, ZMPSTE24, SETMAR, PHC2, SERPINE1, KCNMB2, KCNIP4, CAPN15, BCAN, IL15RA, KRTAP5-2, RAD50, APOBEC3B, FLYWCH1, GREB1L, ENG, NAV2, CLSTN3, DPH6, KIF13B, DUSP8, CWC22, TJP1, ARHGEF15, EFCAB13, RCAN3, FAM171B, RBM25, SCAND3, BCDIN3D, FXYD6, ZFTA, MYH4, CASTOR2, ARHGEF35, MPRIP, NAALADL2, TTC4, PSCA, DHRS12, ASB13, OXCT1, APOL3, TTN, ZNF84, CYB5D2, KTI12, RAB11B, KRABD2, TMEM61, CDK2AP1, GTF2A1, CHID1, KIZ, LSAMP, LINGO1, SLC25A21, FIGNL2, LRP8, VCAN, FTCD, ASH1L, WNT11, DLG5, KANSL1, RIC3, BDKRB1, HOXC13, PPP1R36, CACNB2, HTT, GNG12, RBFOX1, RUNX2, TP53TG3C, CRPPA, SCG5, CCNJ, TPT1, LIPA, KCNJ10, LYNX1, TSPAN33, CKAP4, PPP1R35, ACCS, SMIM12, RCCD1, MORC2, CARHSP1, TXNDC12, HTR3E, CNTFR, TTLL10, NUTM2A, BMP1, NDUFV2, ITGA9, TEX26, FXYD6-FXYD2, ZNF23, EZHIP, IL26, ASRGL1, MTUS1, BCL7A, RD3, PAK3, USP12, CYTH2, PRKD1, UVRAG, DNAJC4, PPP2R2D, ARHGEF7, RALGPS1, CIBAR1, KCNJ15, ZNF593, UBA6, ASB1, UQCRB, MSH2, GNAS, PSMD6, TEX36, SLC16A12, SNRNP27, PFKFB3, ARHGAP22, CDX1, DPY19L2, SELPLG, CYSRT1, GRHL3, ADAM21, TRAF3IP2, GNGT1, NQO2, NEK6, SPINK9, ARHGAP19, RRP7A, FOXN3, LCMT1, VAC14, BTG1, NPPA, GML, TCL1A, PRKCE, LOXL1, LIMA1, IGF2R, AHI1, OPLAH, CEP152, PYGL, WSCD1, KCND3, KLF7, GALM, AVPR2, SYNJ2BP, TEX12, ADGRD1, MROH7, ZNF80, IQCH, PTPN14, SEMA6D, LY86, ALDH1L1, DLST, ABCC11, PRKG1, XBP1, SUPT4H1, C16orf46, PLXNA4, PDHB, ALDH3A2, AEBP2, FARP1, MEAK7, TMEM64, MCTP1, PALD1, CLEC2B, LRCH1, HSPB8, ANKFN1, ADAM7

Column: 12967_2015_490_MOESM2_ESM.xls-B_vs_C_up-Unnamed_17
Genes (774): TTN, ADGRL1, OTULIN, THADA, PDE4D, ACBD3, MALRD1, PAGR1, LSAMP, COLEC11, SLX4, KCTD13, FNTB, CHN2, MYH13, TSNAX, THAP9, GSK3B, HECW2, ALG3, GRM3, CERS6, TONSL, NUDT13, TMEM161B, DCUN1D2, CTTNBP2NL, VAPB, PRR4, MRPS22, GRAMD2B, CDKN2B, SEC31A, SETD1B, CEP15, RGL4, ANKRD44, ZSCAN30, ITPA, ROR1, TXNRD1, LRRK1, SLC5A4, HAUS1, TPT1, CORO6, TBXAS1, IQUB, APLP2, NR6A1, BDNF, POU5F1, NUAK1, TNFRSF14, TMEM150C, ARL6IP6, DHRSX, HMGCS1, ASH2L, ITGB3BP, VOPP1, PLCXD2, ITFG1, HOXA4, TAS2R50, TM4SF18, ACY1, TIFAB, BLOC1S5, HYPK, HOXB2, MIA, EXTL3, EEF1E1, CHD2, DENND3, AGAP3, RBM38, CAMSAP1, CATSPER2, MAP3K4, FNTA, FMR1, FBXL16, CYP19A1, MVD, PIGB, GABRA6, PPFIBP2, RASGRF2, GJA9, PSMA3, COXFA4L3, TAS2R43, EYA2, COX17, RAB4B, MMP1, RSF1, FAS, ZFAND2A, DLGAP1, MYNN, KPNA4, LSM1, GCC2, RNASEH1, NPIPB15, GNAS, IQCH, PACRGL, CCDC157, HOXC6, KRIT1, LAMTOR3, SAT1, CARD16, RHOXF2, ZNFX1, ARHGAP42, SP100, GALNT4, FBXL19, IQSEC3, SKOR1, NUDT4, ITCH, ASCC3, TNFSF10, PCDH9, KCNJ2, ZNF341, LRRC37A3, MYO1E, OSBPL10, SLC12A2, DYNLRB2, ARHGAP5, STAMBPL1, MEIS2, SSH2, SLC30A10, LARP7, PLEKHB2, FASTKD3, MYO1D, CDH6, ITGA3, AVL9, IFT140, BANP, ID2, GTF2A1, PLK1, OTP, AHI1, ATG12, HLA-F, IL2RA, ITGB1, CYP11A1, LIMS1, SACK1C, ANKRD13B, TMEM165, AQP2, MYCBP, STX6, ZNF267, CD48, WARS2, PRKRA, CCDC180, SMARCAL1, AKAP13, CXorf65, APBA1, LRIG3, DPH5, POLM, TAS2R31, FBXW2, FN3KRP, LY6E, PCBP3, PPP4R1, PTPRG, ITGA6, ANKRD10, C2orf81, MRPS2, EFNA1, LMX1B, HS3ST3B1, LEMD1, PDXDC1, IL16, MUC12, MYO5C, TYW5, ERBIN, NFATC3, STX18, GPRC5D, DCST1, SLC19A3, LEPR, SLC22A23, INTS6L, ORC2, ABCG1, PXT1, TRIM36, NPNT, ABHD11, RAB40A, BNIP3L, VWA5B2, SAE1, XIAP, HOXA11, HOXA10, DAB1, POC1B, DNAJC25-GNG10, ALDOC, CARD8, APCDD1L, DEMA1, ATP6V1B2, PALM2AKAP2, SEPTIN10, TAF15, ZNF566, SSBP1, C10orf67, MYO16, ANXA2R, PTPRM, RTN4RL2, CLTC, XPC, MSTO1, SHF, OTUD6B, YPEL2, PTPRE, DGCR2, RPL38, ZNF107, ERAP1, EMP2, HELLS, OGFOD3, KNOP1, HOXB3, ACSL5, OR2A42, PMEPA1, TMPO, TCL1A, NTM, WDR26, GK, ACTR6, ANKFN1, PDGFRB, ACOT11, SLC2A1, PRDM2, IKBKB, ABR, EXOSC7, LIX1L, ARHGEF5, MCPH1, VPS13C, ERO1A, TMX2, MAL2, TBC1D2B, CCPG1, WRAP53, TAS2R46, CCDC60, FMNL1, CALB2, GIT1, FSIP1, MAGEA8, CHD4, CIAO2B, FAM151A, ACTA2, VAMP7, CAPN1, ZNF334, PTK7, PDCD6IP, SLA2, SERPINH1, CFAP70, HOXA3, BUD23, C3orf80, PAQR5, LDLRAD4, CNBD1, SH3PXD2A, NOP14, DISC1, BBS4, THSD7A, ODC1, SRP54, VRK2, GCOM1, ALDH1A3, SLC45A4, ALG1L2, BNC2, BCL2L1, CDC14B, SNRNP27, RHEX, TAS2R13, GOSR2, CD27, MAD2L1, GRAPL, MARVELD1, ANKRD42, ADAMTS9, MEAF6, TLR8, TMED5, HAPSTR1, RUNX1, HINT1, PPA2, SRRM3, GNPDA2, PIK3IP1, RAB11FIP2, KCNE3, OR3A1, TNFRSF10A, SIKE1, MAPKAPK5, CDH4, HAS2, ATP11A, FOXD1, CEP41, NIPBL, RNF7, SERINC4, OR2A1, NHSL1, PGM5, TMC5, ASH1L, FBP2, NQO2, NFIA, DPY19L4, PELO, HAUS2, LDHB, CHURC1-FNTB, IL1RAPL1, RALBP1, TOX, RDM1, SRSF3, NOX4, PFDN1, WDR24, CADPS2, ANKRD37, LRR1, MDK, USP30, IFITM3, SOX21, TP53I13, LCMT1, BLOC1S2, LPCAT2, BTG1, FZD6, TEPSIN, SHMT2, RPH3AL, CLEC2D, NFE2L1, MYT1L, BLNK, KIFAP3, DTYMK, PPP2R2A, HOXC5, R3HDML, FCGR2C, HYCC2, RFX5, FBH1, SNCA, ANKRD18A, DSCAM, LPIN2, GAS6, DHCR24, CD109, EPHA4, IFNE, TFIP11, ZEB1, DSG2, TDRKH, MDN1, TMOD3, ACER3, P4HA1, UFSP2, G6PC3, ATXN3, HOXC4, LYPD1, OR2C3, P2RX4, TRPC4, AP1AR, EZH1, CCDC74B, FBN1, ORC6, PDCL, PPFIA2, LIF, TINAGL1, PDE9A, VCAN, PRSS22, SCAMP1, MVP, MKLN1, BACE2, DNAAF4, EIF6, SERF2, FOXC2, APPBP2, WNT2, RAD1, TENT5A, CDH13, FIS1, ATF2, GSTM4, GAREM1, CYP3A5, GASK1B, CPAP, UVRAG, PKD1, MTRFR, YES1, MRPS30, EOLA2, PPP1R15B, SNRPB2, HSPA1A, THY1, NUP50, ABCA12, CMPK1, FAM110A, MUC20, SDF2, PMS2, CAST, RO60, IFT27, WWC2, CRHR1, UPRT, BAG4, RBM34, TMC7, CD2BP2, LSM5, MATR3, HOXA13, CDYL2, RAB18, COXFA4L2, SLC38A6, PLEKHG1, NDUFA2, ZDHHC20, DUX4, BIRC5, ZFPM2, KCNMB2, KCNIP1, LSG1, POC1B-GALNT4, TRIM52, DIAPH2, TMEM44, POT1, FANCL, EIF4G2, USP8, MCMDC2, TMEM132A, CCDC102B, COG7, TAS2R14, PPP1R21, TRIM37, GNB5, ADPGK, SKA2, UBE2I, MARCKSL1, PRH1, VCL, NFKB1, DNM3, DNAJC25, NREP, POLD4, LYRM2, CNOT10, KIAA1614, TMEM218, NGRN, POLR2M, IFT70A, GINS4, MAP3K9, IDI1, SRRM4, GNG5, CHST2, ESRRB, SNX14, GLIPR1, ZNF337, BCL11B, MMP10, EFHC1, KCNC4, TSKU, DMD, PDK1, CKMT1B, BBOX1, COQ7, DIO3, WDR13, POPDC3, CPVL, MYH4, GSN, HOXA2, LMAN2L, RBM15, XAF1, SORD, HIF1A, ATOX1, ABHD15, KYAT1, SBF2, UBL7, DMAC2, HEXIM2, AKR1C1, DR1, PCP2, TMEM204, TMEM132C, RCHY1, MDM2, COG5, JMJD1C, PTEN, NXN, DET1, SNF8, RAB2A, PRICKLE1, SLC15A3, PTPN22, SPTBN1, OFD1, RHOXF1, KIF13B, MYH1, NDUFAF5, EOLA1, CRYZ, SKAP1, SPRYD7, ARHGAP23, VNN2, WT1, SLC30A4, P2RX6, HCN1, UST, HEATR5A, TMEM233, PDE5A, APTX, ACTG1, KCND2, PPP1R14B, TTC7A, TAS2R20, CAPN5, BCAN, CMIP, FEZF1, BAHCC1, GPX2, MACROH2A1, TAS2R19, TOB1, CCNDBP1, PAX8, ATP13A3, ASB15, SLC25A18, AFAP1, SETD5, CDH12, DLEU7, NKAIN4, RAB5IF, SLC35G2, CHRNA7, CREB1, HMGA1, CBX5, PPP1R1C, CSNK1A1, ALDH1A2, TMCO6, AQP5, ABCE1, TPRG1L, GALNT18, TRNAU1AP, MAPKBP1, FOXD3, STRC, RHOXF2B, DGUOK, INPP4B, EPCAM, DUSP16, VEZT, MYCN, SPRY4, RHOA, AARD, CREM, SPTY2D1, LGALS3, ZNF143, STEAP4, IL17B, N4BP2L2, CASP1, PATZ1, DENND6A, CBY1, PPWD1, RAB27B, TSPAN5, TKT, SYAP1, CROT, LHX1, RNF139, MSR1, RARRES2, ERICH6, GFOD2, PRH2, PIK3C2B, L3MBTL4, TAS2R30, PDIA5, KRT23, RHNO1, PHLDA3, SLC44A3, TMEM116, MYH8, SPON1, MMP20, PHKA2, SAMD12, CSF2RA, ANKRD30B, IDH1, SNAP23, TRIM31, RNPEP, STEAP2, DUS4L, SVIL, KRT39, MINDY2, CHD7, CRLF3, DARS1, SLC12A5, ZC3H12A, CNOT2, RBPMS, PRKAB1, PET100, CLDN14, RSBN1, KIF20B, SPIN2B, CDC42, ANKRD13D, HMGA2, DDHD1, PTPRB, SPDYE3, TYW3, ATP6V0D2, EXOSC4, CLN8, PPFIBP1, ABHD14A, ETV7, CYBA, SESN3, CD58, ANKRD6, SNCAIP, PCED1B, PRKCH, DYNC1H1, HDAC2, TFAP2A, RTN3, SUGCT, CASTOR2, ADAM9, TP53, UBXN10, GALNT7, CSF1R, MYH2, ACTN1, TEX9, ANAPC10, DYM, NR2F1, ZGRF1, MMADHC, ERICH1, EZR, MNT

Column: 12967_2015_490_MOESM2_ESM.xls-B_vs_C_down-Unnamed_17
Genes (988): KTI12, SKIDA1, LARGE1, GNGT1, TP53I13, USP3, COMMD1, TRAF4, SLC16A12, TRIM7, HM13, COL25A1, KIF9, GTF2F1, SLCO3A1, KCNIP4, MRGPRF, MYBPC1, ISX, STAG2, RAB11FIP2, TMED10, FXYD6, DSG4, PLXNB3, L3MBTL4, RNASE12, MYCBP2, TESC, ASIC2, OR9Q1, IL12RB2, ZBED1, GRTP1, NCKAP5, MAP3K14, FAM171B, TPT1, MTUS1, TMED7, UBE2V1, SCMH1, DIRAS3, MYT1L, RNASE11, GSPT1, WSCD1, NICN1, PRPF39, ZEB2, CNTFR, STRIP1, ELAPOR1, ZNF593, STARD10, ITPR3, MBNL1, EXO5, VLDLR, VWA1, PLEKHA2, PABPC1L2A, MYH2, CALHM6, APOBEC3B, HLA-F, KDM1A, DNAJC4, ZBTB7B, TMEM154, GPSM1, RUNDC3A, DPYD, RNF4, CBFA2T3, MIA2, RIC3, ZBTB46, KMT2A, HLX, DOCK8, PILRB, SVIL, TRPV2, ST3GAL3, KIF13B, ZNF536, ADAM21, EPB41L4A, SACK1A, ZNF608, BNIP2, NTN5, EIF4A1, PINX1, SYN3, DNAJC27, SNX20, GNG5, CSTF3, KSR2, FILIP1, HIPK1, C15orf61, C21orf91, PES1, FERD3L, BDKRB1, CNPY2, FAM53B, EHMT2, C5orf34, PARD6G, MYH11, MACROD1, NBPF6, BMP1, TRIM25, CARNMT1, HNF1A, ZBED3, TTC36, HTR2A, SNED1, PCDHGB6, CAMTA2, TICAM2, PSMD5, KCNH7, LMO1, ITPR1, RRP12, DTYMK, SPRY4, LETM2, TSPY4, NDUFAF6, CATIP, CELF2, PRKAR1B, RCCD1, MYLK, MNX1, FBP2, LIMD1, KCNN3, PCDHGA7, SCAMP5, ITGA9, NAPRT, WWP1, XXYLT1, RRS1, NEK8, CACNA1G, DNAJA2, BTG1, FBXO38, NCOA3, SH3TC2, OR2A7, UQCC2, CRK, EPHA2, RCAN3, DAAM2, SENP3, SYVN1, ITK, PCDHGA8, FAS, PRKG1, DENND6B, RBP2, RUNX3, MYO1B, CCNJ, GHRL, DMRTC1B, CCNQ, AHI1, DDX39B, NAA38, MROH7, SGO1, BDNF, HOOK2, MED13L, NOL4L, CAV2, KHDC1, SLC30A4, RYR3, SIX1, DEMA1, PTK7, FARP1, RTN4RL1, SCAP, ENC1, SOCS2, TMEM254, XKR5, ATP8B3, HCN4, CHRNB3, RD3, HLCS, SYT13, FUT8, TMF1, CHN1, BMP8A, RAI14, EFS, CEP152, TOLLIP, GTF2A2, ING5, RNF186, PKNOX2, SNAPC2, CPA3, FAM222A, ZNF341, ARHGEF35, REV3L, PLCE1, IFFO1, SLC35F3, ENG, WNT11, FOXP1, CYFIP2, GRHL3, ADCY8, ZNF19, MSH2, SNX27, DMXL2, DBH, GUCY2C, MTHFSD, PRKCZ, TMEM132A, DRAM1, ZFY, FAM20C, KIRREL3, CLK3, SEC62, SNX31, MPPED2, TMEM202, CLEC2B, PCDHGB3, MAGI2, DSG2, KCNMB2, ACMSD, PCDHGB4, ZMIZ1, MICAL3, LSAMP, NRG3, PCDHGA9, TSPAN9, LGR4, EMC3, CEP250, E4F1, STX3, AMPD2, ASH1L, ITPRID2, WLS, ABLIM3, ITGB2, MGMT, AGBL1, ID2, BEGAIN, INSL6, TXNDC12, FREM2, HAND2, RRM1, USP22, TBCE, RASA3, MTUS2, RUNX2, GALNT9, TBX5, PPP1R2, ARRB1, CABP1, PATL1, SUPT4H1, FAM181A, TLX3, WDR25, ZNF84, FUS, CFAP410, CSPG4, MYH7, TPM1, ZNF260, PDZD7, TEX36, BACH1, PLCH1, CYB5D2, ACOXL, TMEM61, SLC1A7, CTAGE4, GML, ADCYAP1, BORCS7, VASH1, TOPORS, ISM1, TBC1D10C, PCDHGB1, NAALADL2, BICDL2, CLPB, MYO1D, CD84, SLC16A7, ZFHX3, USH2A, MTX3, KRABD2, SNTG2, LRRC75A, TAPT1, DHCR24, CDK6, HOXD1, EZHIP, PRICKLE2, ERCC6, TMOD2, SLC25A51, SPATA32, RAD9B, ZFTA, RIMBP2, FIGNL2, PRDM16, OR2F1, SCTR, ACP5, MYH8, TRMT61A, LMX1B, TRIM41, ARHGEF28, PEDS1-UBE2V1, STX18, LHFPL3, ELFN1, RNF144A, PDE4D, CHLSN, ENOX1, ABCD1, MAD2L1, ZNF512B, SETD4, RGMB, TFPI2, ATF7, NOP14, RAB11B, UNC45A, IGSF21, RAD51D, EPCAM, CDX1, PEG3, MOB2, DNASE1L2, TBC1D22A, TIPE3, ADAM20, TMEM25, ZNF652, GOLGA7B, BSN, SLC25A39, SLC16A1, UCK2, MPDU1, PPP1R16A, ZIM2, TENM2, HDAC2, LUZP1, PRR5L, ABCC9, PLD5, LRCH1, TMPRSS11F, MRPL23, MMP16, CCDC39, TRIM16, DUSP5, RAET1G, OPLAH, CHMP6, CDKN2B, SMURF1, TTC28, NAV2, BTBD1, CARHSP1, SPINK9, MSLN, NOMO3, MX1, NAPA, DDN, COL18A1, STX17, SMYD3, PEMT, GSTK1, LIPA, OR2A42, LRFN2, HDAC7, ALKAL2, IQCF5, PCNT, SYT2, GRIN3B, CACNB4, SHC3, SAT1, ASRGL1, FUT4, ATP5MC2, PAK3, CTBP1, FSTL4, DISC1, ZNF354A, AVPR1A, CCSAP, ACCS, PSCA, TSPAN33, LRP8, AVPR2, MEIS1, SPATA3, TRMT2A, TRIM17, SCNN1D, NCKAP5L, HDAC1, ADK, POU2F3, NPSR1, ZZEF1, ESRP2, SMIM12, CXCR5, NCAPD2, DCTN1, ENTPD3, PTP4A1, PCOLCE, RERG, LRRC37A3, GMPPA, ANXA7, SLC28A2, NRG1, APOBEC3A_B, ZMPSTE24, PDE2A, MYH4, PSME4, MRPL49, TUBA4A, VPS29, EXOC2, PDK1, DMP1, MAPRE1, DHRSX, ABCA3, TCL1A, BCAN, AEBP2, MTA1, SPEG, GNG12, ZNF219, WDR81, NUTM2A, CACNA1C, ALG1L2, TTYH2, PDPK1, TUB, RNF207, C10orf71, GDPD3, RPL26L1, PAIP2B, WWTR1, FBXO34, CWF19L1, CABP7, CDK3, CTXN2, OCA2, HIVEP2, SCAND3, RNASE7, CASTOR2, KIF26B, NBPF11, DUS4L, UBA5, ABCC11, MATN1, PCDHGB5, CXCL14, NSUN4, OR2A1, MYO3B, MLEC, AFAP1L1, C21orf58, GPRC5D, SMIM2, TEAD1, CACNA1A, MEAK7, TACR3, ARHGEF7, ZNRF3, GMDS, NMNAT1, HS3ST5, MSI2, HID1, PAX5, GNAO1, C1orf174, SOX2, CHTOP, FZD4, CLSTN3, FAM163A, PRKD1, UVRAG, ZNF345, SSTR5, LMNTD2, EGFLAM, RNF43, SYNM, FAR2, USP12, GLIS3, ARHGEF15, ZNF747, CAPN15, ZNF407, ACSM3, LOXL1, TBC1D26, PPFIBP1, FRG1, PTGDS, NDUFB6, LHX1, PLCL2, ZNRF1, ADARB2, RAD50, COL4A3, DHRS12, PRPF31, ENPP4, NEDD9, SYNE1, TMEM98, MYOM3, PCBP2, SLC4A9, BHLHE40, NCBP2L, ZFP2, NARF, LZTS2, NPR1, STEAP1B, ZNF528, VSTM2B, TRAF7, EPC1, IDI2, KRTAP5-1, KANSL1, KCNB2, ITGA6, EXTL3, NCF4, NOTCH1, GOLM2, WDR77, RRP7A, ODAD2, BCLAF3, TFPT, NF1, ARHGAP22, CYP46A1, DPP6, LMCD1, ZNF488, RUVBL1, LRRC58, ACSF3, GPC5, PGAP4, PTHLH, SPINK13, PCDHGA10, SHISA6, RAET1E, G0S2, KCTD1, PTPRN2, LRRC52, XKR4, NSRP1, C1orf21, BDKRB2, EBF1, NPEPPS, NEURL1B, PLEKHM1, PLS1, TTN, ZNF230, DSG1, TTLL10, HEATR4, PCDHGA3, CNR2, DDX19B, LMO3, TRIM46, TMED7-TICAM2, LINGO1, PDE11A, GRK3, ASIC4, SPARC, TPP1, MUC20, THBS1, TJP1, PDK2, AKAP6, CLK1, SOX12, PNKD, DLG3, DDX59, CHST9, ACTC1, TTC39C, PPWD1, SLC47A1, ENHO, GATA6, HTR3E, TTC14, CA11, SGSM2, PAXIP1, NDUFV2, SLIT3, KCND3, ADAM7, HEY2, OVCA2, PFKL, USP2, KLHDC1, CHID1, ADGRL2, GPT, TP53TG3C, TNS2, PIWIL2, MCM3AP, CDK5RAP3, RALGPS1, RPTOR, TTC34, CHRM2, CACNA2D3, PCDHGB2, KALRN, IL36RN, NTM, FOXN3, HSFY2, TMEM64, DHH, PCDHGA6, MELTF, GATM, TM6SF1, SYT9, FGF14, SLC26A9, KCNE2, PCDHGA5, RNF32, ALDH1L1, ANK2, TMEM9B, CERS3, THBS2, FADD, CLEC4M, LRRC8C, MID1IP1, PPP1R35, OSTM1, VIPR2, KLK2, UTY, NCBP2, H2AZ2, PEBP4, ANKFN1, KCNJ10, PCMTD1, HOXA11, PPP2R2D, CDH12, ST3GAL5, MCTP1, DHRS4, PHACTR3, TET2, THY1, PSMD6, KRT86, ITGA1, HSPB8, MPC1, SLC24A5, OXCT1, LCMT1, MAGI1, ITGAV, MAFG, PIWIL4, SLC4A3, FAM111A, EIF2B5, TTC4, KLC2, TEX26, ARHGAP15, CC2D2B, POLR1H, IGF2R, MORC2, ARMCX4, MEF2C, FZD10, BNIP3, MACC1, HSFY1, CATSPERB, CLPTM1L, RXYLT1, RNF217, ICMT, PNPO, TSHR, SORBS2, DUSP8, RAB30, OOEP, BBS4, ZNF23, KLRG1, BMF, ZFAND2A, SLC25A21, PCDHGA2, NSUN5, FBXO24, GTF2A1, SERBP1, ATF2, PFKFB3, CORO1A, POPDC3, ASB6, PTN, GPR146, MTERF4, SH3BP4, KATNIP, IDI1, MICAL2, MYH1, TMEM178B, WEE2, EDNRB, TMEM184B, TMEM139, CFAP418, ACOX1, SFRP4, FAAP20, LAMA1, CKAP4, PCDHGB7, PCDHGA4, RNF41, RAD51, KCNJ15, BCDIN3D, SPINK7, ADAMTS9, ITGA2, USP8, MYO9A, KIF27, AKR1C1, PEA15, GRK6, CHRNA4, DEPTOR, GAS6, CLSTN2, LNX1, TCF7, COTL1, VAC14, CD68, EYA3, GGA3, MPP3, DPH1, PAK5, MYCN, ORMDL3, BCL11A, GTF2E2, SLC22A23, RORB, SEMA3B, PLEKHA8, STPG2, CFAP65, RPH3AL, COG5, RIPOR1, PCDHGA11, MICA, USP49, RCC1L, PRPSAP2, SIK3, CRPPA, PNPLA2, SPNS3, NFYC, SMIM14, DLX6, ZNF354B, ANKRD11, NDUFS7, FOCAD, XKR6, ENTPD1, STAB2, SMARCAD1, LY6E, CABLES1, PCDHGA1, CPB1, DGCR8, EFCAB13, CTNNA1, ANKRD6, TMEM109, PTGER3, PRKCE, RXFP1, TTC23, DPY19L2, PHRF1, KANSL3, CCT6B, CNOT10, TTLL5, SELENON, ACSL6, SLC37A1, ALDH3A1, MED15, CMTM8, MOCOS, FLYWCH1, TTC12, ATXN2, PRR7, EYS, NREP, RFX4, ENDOU, TGFA, DLG2, HOXA6, CRTAC1, ATG10, RGL1, L3MBTL3, LYNX1, NFATC3, PRKAG2, CDH1, MAL, TEN1, PDE5A, TMEM161B, SGMS1, IQCH, AS3MT, SLC28A3, AQP4, RGL4, FAU, ACTG1, HIBADH, CD247, BAHD1, RNF112, LOXL4, NRXN2, BRD7, RBM15, KRTAP5-2, DIPK1B, DPP10, FOXO6, FXYD6-FXYD2, WDTC1, STK32A, ADPGK, TBC1D16, CIDEA, ASB13, C16orf95, PHC2, LCN6, PDK4, DDX6, TMEM72, EVX1, KIAA1671, CD24, ADARB1, SND1, CTNNA2, C16orf46
